Paper: PMC9297641 (part 25 of 92)
Source: Rummagene, which extracts columns of genes from supplementary tables. Genes are given as human symbols even where the study used another organism, and not in the table's order.

Column: 12920_2022_1306_MOESM3_ESM.xlsx-GO_gene_sets_used_in_the_GSEA-Unnamed_64
Caption: Additional file 3. GO and KEGG gene sets used in the GSEA
Genes (1878): IRF4, CSNK1E, RNF6, ATP6V1G1, SGSH, P2RX7, PCYT1A, PVALB, EEF2K, RPL15, NCF4, RPA1, CTSD, WDR77, BMF, PEX1, EHMT1, MITF, ATN1, PRNP, SETBP1, PLEKHA2, F11R, POLR3H, NDUFAF1, P2RX3, MAGEL2, MN1, STK3, CTSB, MSX2, RRAGC, BBS7, TTLL12, BRCA1, UBB, SRGN, CASP3, OR5AS1, DRC2, IFT54, VIL1, FYN, POLG2, NCKIPSD, GATA5, SP3, NOX3, TNF, SMC3, IL7, ANPEP, RPL18, SPIRE2, TAF13, GPSM3, MSH6, SIX3, KIF27, DCLRE1A, PARK7, ACSL4, ARFIP1, IL7R, GMNN, MBTPS2, IL2RA, NEK1, CLDN11, BCAT2, PTPRN2, TYK2, FBP1, DOCK2, ABHD6, ZNF207, REST, TNFSF15, MAP3K5, CRTAP, SCN1B, TMEM38B, MAD2L1BP, SMARCB1, NCK1, OPTN, ESPN, MYC, SETX, TTL, PPOX, TRIM36, KPNB1, SSR4, TLR8, PLD3, TRPV1, NDUFB11, PTPN9, ABCB10, MYH6, IFT122, NUDT9, MCOLN2, C1QB, BRCA2, LAMB4, CHAT, LOXL3, DBNL, MVP, TXN, NPFF, PGM1, NANOS3, DLG3, ACSBG1, PNKP, SLC30A1, SLC5A6, PDCD4, OR10H3, GRIN1, CYP11A1, LDB3, FANCA, SLC39A12, MRPS35, SLC33A1, TTLL1, IFT57, ITK, RAD50, HDAC2, IL12A, SEMA5A, TMEM106B, F2RL3, IL4R, OPN1SW, MTPN, UBTF, NR1D1, EMD, SCT, KREMEN1, ALOX5, CLN3, GUCA1B, PPFIA1, SHOC2, SAXO6, RPS15A, DAXX, AMFR, ARFGAP1, QDPR, SMAD1, KRT18, GOT1, TBX21, P2RX4, MLH3, INPP5D, KLF11, AUTS2, ATP8B1, VPS26A, CLASP2, EXOC8, CCNT1, FRMD4A, TNP1, LIPE, LRP8, FIGN, ACACA, MGP, EXOSC1, FLCN, MAPK3, CDC42, SPCS3, SCD5, KHK, TLR4, CXCL10, MMP1, SNX1, B4GALT1, GNAT2, NANOS1, BGN, APOBEC3B, SUV39H1, FOLR2, APP, MEFV, UBE2L6, GATA2, PIAS4, GPX7, CREBBP, SMARCAD1, RPS21, MBD2, VASH1, EP300, TRPS1, TERF2IP, PPME1, TCF20, LTF, EBP, SCNN1A, AMOT, TPR, CYBA, ITGB2, SESN2, CTLA4, PPP1R13B, STIM2, PLXNB2, MMP19, STYXL1, MRPL22, TP53BP2, TIMM8A, NPFFR1, ATP7A, SPEN, TP53, MUTYH, USP33, NPR2, BAD, MAPK8IP1, OTP, IFNG, ADRA2C, HLA-E, SMARCE1, INSIG1, CRHR1, PIM1, ZIC2, TPCN1, CAMK2D, GPSM2, GMPPA, CLEC5A, PBX1, SPTBN4, CYP26C1, SPRED2, FOXM1, ZNF141, ZBTB1, GBA1, CTNNB1, FOXH1, MALT1, LAMA2, SORL1, GMFB, ANK1, NDUFB3, TACSTD2, CCDC47, TAL1, ZNF516, NAT10, IRF3, MT1E, TWIST2, CUBN, PPM1A, STC1, HK3, KRIT1, BMPR2, CACNG5, RFXANK, OTUB1, GPC6, APOC2, PFN2, MECP2, RACGAP1, SORT1, ARF1, OGT, BCL6, CCDC8, PCBD1, USP26, PHB1, NEK2, POLE3, LCOR, CCRL2, RTN4, SIRT6, DUS3L, SYMPK, IL27, DPT, MYB, ZBTB7A, NGLY1, LMOD3, ITGA1, PAK1, FREM2, USP37, ATP6V1E1, BAX, VMAC, SEMA5B, ARF4, FABP5, RASA3, KCNQ1, YWHAH, LTB, IMPACT, EGF, ADM, MAF, EIF4A2, NF1, MAP3K1, IMPDH2, MRPS5, HES5, TLR7, SLC4A4, TMEM98, ARHGEF2, DHX32, SLC25A30, ITGB4, PKHD1, ICOSLG, MSRB2, RPS3, KLRC1, LMOD1, CLN8, KCNA1, MADD, DEAF1, CPS1, ERCC1, HESX1, TRIM44, ABCA3, PAK3, SURF1, XPO4, RPS10, DNM2, KLRK1, TIAM2, CRX, PSEN1, LEMD2, DPH1, SKIC2, SMOC1, SLCO1B1, CSTB, JAK2, NOL3, ACO2, CD1E, DAZ2, PLCB1, SPTBN2, SLC12A4, GNAI2, LDLRAP1, B2M, VCL, MPV17, CYP2S1, ZFPM1, PPP3CA, FBXL7, DDT, XYLT1, IL4, RNASEL, NODAL, XCR1, UQCRH, TGFB3, HK2, PPP2R2A, VCP, MYO18A, PDK3, PCMTD2, CLEC12B, WDR37, HSP90AA1, FBXL17, RNF168, NME1, EDN1, RIGI, ZC3H11A, PDGFB, PEX12, PRKG1, CHST1, COG7, TSC1, DEFB124, WNT10B, FAM111A, BCL9L, GCDH, GYG1, PMPCA, IGFBP1, IL1B, RASGRF1, GSPT1, RAB23, GH2, ANXA1, COX7B, SCN9A, MFAP5, AIFM1, GSK3B, LYN, RPS20, ALDH18A1, WAC, ADNP, NDUFA1, ITGAM, LTBP3, NME2, ITIH1, RPL13A, HLA-DQA1, OPRD1, SLC2A1, PRKCI, RPL27, UGCG, PRKCH, GABRG3, CTNNA2, TRIP13, RPS24, PRKCD, TBL2, LAPTM5, HRAS, MEA1, AMBP, POLD1, INHBC, MEF2C, TFAP4, MUC20, ZW10, GLRX5, TMEM39B, TAB3, CPLX1, GIT1, UCHL5, PRKAA1, SYNE1, CARD11, MAP1LC3B, PLSCR1, RDH12, ITGB3, MSR1, GCKR, DRD3, TTYH3, CYP2J2, LHX4, ANGPT2, ATP2B1, KCNJ9, FGA, DIO3, BAG5, VPS25, SNX14, ADAMTS16, CCNB2, NUDCD3, AKT2, PPARA, GOLGA4, UBE3C, ATRN, GABRG2, GRM2, ATP6V1A, ACTG2, SATB2, TYROBP, CUL4A, DUSP3, DARS2, FFAR3, PHACTR2, NIPSNAP1, ELL3, LIMK1, CR1, PRPF19, SRI, VANGL1, NAGS, HERPUD1, FRAS1, COG1, RREB1, TRAF7, KISS1R, NOL11, RASGRP3, LIPF, OFD1, DNASE1L2, CPT2, PLA2G12B, ITGAV, LHX1, TRIM37, SPAG1, AQP1, CYP1B1, IL18RAP, REV1, TXNRD1, DKC1, RAN, MDK, SNCA, POLR2J, CCL8, ARHGAP27, PRRT2, RPLP2, UBE2D1, NQO2, KPNA3, GORASP1, TAF2, CDC50A, TOX, ATG5, FBXO31, SIRT2, PML, CASP8AP2, ATP2A2, AVP, SUCLA2, GPR15LG, KIF7, RFWD3, POU4F1, DUSP7, PRELID1, RPGR, PEX6, YTHDF2, LY6E, DNAJC13, ZFYVE27, MAP3K3, SLC25A1, DLG4, MCCC1, SYT12, HGS, IPMK, HFE, ADAR, MAP4, GNB1, RPP21, SEC23A, POR, GPX4, FASLG, SGCA, NEK7, OR2B6, ADAMTSL2, TMCO1, CLEC4G, SLC22A5, CDC6, RP9, DEDD2, PSMC1, IGFBPL1, G6PC1, STXBP2, CD2, MLH1, THAP4, OR7A17, FECH, GDAP1, DMD, MYOD1, DVL1, PTEN, SMAD7, IQSEC2, AVPR1A, COL4A1, PLOD2, PIK3C2A, STAC3, GPC4, IARS2, XRCC2, FADD, DCHS1, TRAPPC4, GOT2, SLC25A24, OPN1MW, PRLR, JAG1, PRF1, HINT1, ZNF148, TNNI3, CLDN1, ERGIC1, AP1M1, CXCR4, ALDH5A1, FEN1, FHL2, ITGA2, DVL3, KCNK9, POLR1C, CYB5A, NFKB2, LPIN2, RPS29, NDE1, ANGPT1, LMNB1, CEP290, SHH, EXOSC2, ARL6IP1, TGFBR1, GLI1, B3GNT4, NUP155, NDUFA8, FANCD2, POM121, CCL21, WDR18, EIF4G2, TOR1A, HLA-DPB1, AP2S1, ZDHHC9, RRM2B, PDGFRL, RAD54B, RAB21, ZCCHC3, JAK1, RPS7, PTP4A2, FGF9, AHDC1, KRTAP12-2, IRAK1, FGFRL1, NLGN4X, EVC2, ARID4A, CTDP1, MARS2, SLC6A15, CYP7A1, PRDX2, IMPDH1, CXXC1, GRIA3, SIM1, NDUFV2, TBC1D10A, TEK, GABRA2, SNX19, MYLIP, NFKB1, CYLD, IDH2, ACTR5, MDM4, GAL3ST4, WASL, ARID1B, MAP1B, IRAK2, SLC37A4, COG4, NDUFB1, BBS4, TMEM67, SIPA1L3, MTFMT, MPP1, CLCN7, TNFSF18, EGR2, HEXA, UBA52, GHSR, RHOA, NPPA, CCNK, SHANK3, CNKSR2, IER3IP1, FGR, EMP3, LMLN, NDUFB2, PLK1, FZD3, NUP54, EPOR, GFM2, OPRM1, MAPKAP1, ABCA1, PHPT1, ACTG1, SMAD3, VRK1, HSPA8, FFAR2, DDIT3, PDXP, PDE6B, RPL29, USP53, KCNJ5, ATP6V0A2, STK32C, HTR1A, SEMA4A, ANKS6, KLHL24, TRPV6, AKT1, SOD1, TRPM4, BMP5, PDPK1, HSPA2, SLC6A1, UBQLN1, PPP2R5C, TCF4, FGL1, MYO7A, NANOS2, BRAF, GRIA2, DKK3, PPP1R12A, ABCB4, DAG1, PIGN, MARK2, LGR5, DTX3, ITGA2B, BIK, EPN2, GATA4, KIT, OR1C1, ARG1, DNAH8, ERF, ZNF35, SDHD, SLC35A1, FLI1, CTH, ALG13, GRTP1, CDKL5, RAD23B, BCKDHA, RBM3, PBK, CTNND1, PTDSS1, OR1N1, MTBP, SLC4A1, PKN2, GOSR2, VAMP1, MAK, NAGLU, FBN1, CALCA, PPP2R1A, ZDHHC20, SUCLG1, SP8, LSM3, ADRA2A, GNPTAB, IGSF9B, STAT4, KCNIP3, MUSK, RGS4, DDX41, RAB34, MYH9, NUMA1, FOXP3, SEMA3B, EML3, MED12, ATF3, NSFL1C, DPH5, EDEM1, DSC2, TRH, BMX, SOX8, CLSTN1, PCDH19, CD74, SKI, CEP63, TREM2, BCHE, TMSB4Y, FOXK2, SAR1A, DUSP5, IGF1, APOBEC3G, NIN, POLE, PRKACG, KIF3B, CCDC57, ITGB1BP1, PARP1, MAP6D1, ZNF415, SRD5A1, CNOT1, ARSA, AKAP4, EIF4G1, GRIN2A, GATA1, DYNC1LI1, GUSB, DCTN1, FZR1, PIN1, RRAS, PISD, RHOQ, DNMT3A, GAS1, D2HGDH, SPTAN1, MAGOH, STEAP3, GAP43, GSPT2, CDKN2C, PCDH12, HPS5, CD38, HERC2, CCL16, CCL5, ERCC6, GRB2, PHLDB1, GHRL, TIAM1, RPIA, ARHGEF10, HDAC1, IFI16, CLEC4E, C2, BUB3, EGFR, CRTC2, GFPT1, SYT9, SMO, FGB, SLA, CFHR1, DGCR8, VPS37D, PDGFRB, SLC25A14, NLGN1, HSD11B2, MYO9A, DPM1, RAB11A, LY9, NBN, RBBP5, VAPA, FER, KCNJ16, PRPF8, APC, POLDIP2, RANBP2, SLC26A2, SEMA4G, EME1, TNNI3K, DBI, PHGDH, TICAM1, MKKS, BCORL1, ENPP2, HLCS, PSMA1, SLC6A13, C1QBP, CDK5RAP2, PCCB, CLPB, PRPF39, PTPRA, AK2, APOL1, TFR2, MED25, SYF2, SCNN1B, APOA1, GAD1, CIB2, SH3GL1, TNNT2, EIF2AK2, SNX3, ABHD4, FAT4, FOXC2, POMT2, ECE1, ALOXE3, HSD17B12, VAX2, ABCB11, CFL2, PSMA5, CDK5R1, ERCC8, AIF1, SERPING1, SLC19A2, INPP5E, RAD21, TUBG1, USP9X, GANAB, MEGF8, CES3, GNL3, LDLR, DHX9, MPL, MYH10, KRT15, PPM1F, SOS1, PAIP2, HLA-B, BCL11B, MORF4L2, TBC1D7, DHCR7, MAN1B1, BAK1, MAN2B1, DCK, STS, LCK, PSMB3, B3GAT1, BPI, PSMD2, LIPT1, ARID1A, PDE8B, MORC1, IFT81, TTBK2, PTPRS, RBBP4, RBL2, SAMD9, SLC25A22, AHSG, SFRP2, COL9A1, F2RL1, STAG2, SRC, BIRC6, OSBPL2, NCOA6, ISG15, ALDH1B1, CBLL1, ARC, ZNF408, MAX, RELN, HYCC2, MMRN2, WIPI1, SLC8A2, RAB3GAP1, ERCC4, COL11A1, LBR, ZDHHC5, PSMA8, SLC39A14, TAF1A, RIT1, CHMP5, LRP11, TRPV3, WWOX, PLA2G3, FGF23, EPHX1, TNFAIP6, PTBP1, ACSL5, MRPS6, STK38L, VPS11, LIG4, SP1, HYAL2, ACTB, WFDC5, NBEAL2, SLC35H1, APOA2, CLEC7A, CSNK2A2, YTHDF3, CAV3, CYP27A1, NDUFC2, MRPS14, EFTUD2, ZNF337, HIPK2, SMG6, MCTP2, TGFBR2, FLNB, ATP6AP1, MYO5A, CWF19L1, NEK10, PDE5A, TAF1, STX17, HOXC13, EPHX2, DYRK1A, BCL10, ETFDH, TAOK2, BNIP3L, SPAST, COL5A1, SERPINE2, DDX6, POMGNT1, KCNE1, SULF1, LRP5, CDC23, ACTN2, PAQR3, MDM2, HLA-DMB, HADHB, NLGN3, FBXO7, HUWE1, RPS27A, ADA, RAB18, SCARB1, SMURF1, USP25, TNFRSF1A, GIMAP5, TGFB1, RAD1, JMJD1C, TCF7L2, CCDC40, AMMECR1, BAZ1B, HAAO, UCP2, GPC3, CALB1, RPL5, TYSND1, FCGR2B, RNF31, HPD, SSH3, LYST, MAPK15, PRX, PSAP, DAPK3, ANTXR1, CHRM3, MFN1, RFC3, TDRD1, TLR9, PAWR, ATF2, FUCA1, SHMT2, FGFR3, SYCP3, XRCC6, TPM1, CTNNA1, CUL4B, GFRA2, CDC40, NCOR2, PMAIP1, SMS, PELI2, IGHMBP2, YY1, EIF2AK3, UBE2J1, GUCY2D, IRF6, PIK3R1, EIF2B2, MAFB, DOCK8, WNT3, RPL23, MAP3K7, XAB2, EREG, KCNMB1, TRPC4AP, IL15, SIN3A, RAB9A, TCOF1, PIGO, RUNX1, TSEN2, SAMD14, RYR1, PCYT2, FKBP1B, G6PD, MSI2, SLCO3A1, GCAT, MS4A1, POU2AF1, SERPINA1, RPL24, GNE, GLRA1, THBS1, NOBOX, EDNRB, GNAT1, PER1, FBXW8, HOXA5, FES, PTGS2, STAT3, SERPINF1, BSG, ASH2L, TMPRSS12, ITGAL, PELI3, ABCD1, SARM1, INSR, SLC39A8, AKR1C3, PTK2B, GNAZ, OR1L4, PEX14, HSP90AB1, CD46, ADIPOQ, LEP, FXYD3, EEF1A1, MAPT, NFKBIA, CLCN5, GTF2H5, LRCH1, SDHA, CCDC13, MON1B, DSCAM, BARD1, AURKAIP1, DUSP16, ETFA, RPL26, SAA1, HIP1, SIRT1, ATXN2, PIGW, PI16, CACNG4, SCN3A, KLRC4, PUM2, PLCG2, GATA3, GPR55, AURKA, RBP1, UNC13D, TUBGCP5, CHD2, BMP3, LYAR, CARD8, NSD1, PPT1, VPS37B, EPHB2, ARL2, PSME2, CCL7, UGDH, COL12A1, CHMP1B, ABHD13, TMEM14B, EFNB2, VPS13A, RTTN, KYNU, CEACAM1, P2RY1, FOXJ3, EPM2AIP1, TNFSF13, DNAJC10, DKK1, BAP1, NDUFA12, GPR27, GYS1, MRPL40, ALMS1, RSPRY1, GDPD1, RYR2, FANCL, ROCK1, TSGA10, RAB27A, IMPG2, SMARCA2, FUT7, PAK1IP1, NRBP2, RNF13, RBMX, DNAJB1, VANGL2, EFNA5, SLC7A7, SNRPB, ANAPC7, PLVAP, NADSYN1, SUMO1, RIOK2, CTNNBIP1, CRYL1, FKRP, FBL, ALDOA, NARS2, SGCB, TGFBR3, CD177, LIF, GNA15, ODAD4, ICAM1, SLC6A6, MRPS23, CLTCL1, SLC17A7, PFKFB2, DHCR24, FRMPD4, JAM3, FBXO4, MBTD1, SMPD3, ANAPC1, CFH, VPS16, MAPK14, MRPL44, SPATA4, SLC9A1, GSTM2, COX8A, PTGS1, CASP6, ATP6V0B, LAMA1, PSMC3, STX16, FGFR4, DPF2, FXN, PYCARD, DTYMK, TFDP2, DLX1, PSMB1, TK2, AP3B1, CREB3L1, ABCD4, ATP2B4, FDPS, RGS2, NUP62, FBXL6, SNIP1, TRIM39, CBFA2T3, SFRP1, PAX8, FGF1, BRSK2, PDHA1, CMAS, CDH2, MAPRE2, SCNN1G, TRIAP1, TLK2, RAC1, GAPDH, IGLL1, SREBF1, PRPF38A, ATAD3A, PICK1, PKP1, KCNK4, SLC38A2, ABCE1, ACSS2, FOXF2, BMP6, ALDH1A2, CD14, GLI3, NXN, NPHP3, TNFRSF13C, FOXJ1, SNAP29, PDE1A, GRN, FOXF1, AGRN, GNRH1, DDX11, SCAMP5, SCD, ATM, LAMA3, TBC1D5, TREX1, CXCL9, LRPAP1, STXBP1, HIP1R, MAG, NFIB, COL8A1, PTGER2, NTRK1, NUP214, PPP1R15B, COL1A2, NUP133, LRRC2, AHI1, VAC14, SLC10A7, UCHL1, SNRPA, SPATA7, TPCN2, C19orf12, PLXNA1, FANCF, PTCH2, DNAAF11, PYCR2, ENTPD5, CNTNAP2, PTPN22, DNAI1, FZD5, CD1C, NEUROD2, PHF21A, TNFRSF14, PDE4D, CSTA, HAVCR2, C4A, PKN1, ADRB2, TAF15, PGD, GAS6, ABCC9, HLA-DRB1, RET, SLC7A8, COL6A2, NFASC, SPATA22, MFNG, LMX1B, PSMA3, LETM1, ALG9, APOM, PEX26, SLMAP, PCF11, EPS8L1, B4GALT6, MAP4K2, PSMC6, F7, TBX20, ATR, ALG14, BMP2, CD40, NDUFS2, SH3GL2, ATP6V1B2, ITSN1, POLG, EXTL3, ZMPSTE24, TESC, NOTCH2, RPL28, CD9, UPF3B, BCR, CRTC1, NCK2, NUP88, NPM1, HMGA2, ASPSCR1, CNIH2, HNF4A, INPP5F, MYO5B, CCBE1, PFKFB4, RAC2, FAM89B, F5, NTN1, VEGFA, INS, ANG, CCDC22, DDO, XRCC1, ERBB2, RARA, CHD7, ROCK2, IGBP1, CALB2, C9orf72, ELF2, NAP1L2, XRCC4, MTM1, ABHD10, CAT, OBSL1, TBK1, HNF4G, PIK3CA, RGN, BOP1, SON, HOXA9, HIVEP3, MMP14, GSR, TXNL4A, ATP1B2, MYADM, S100A9, ENPP1, TRPV4, CHST3, MLX, HSPD1, NR2F2, PLA2G6, TBPL1, DRD4, EXOSC3, MME, KCNJ2, CENPO, LHX6, TRPV5, P2RX1, POLR2D, HDAC4, SPP1, HSPA1B, DDX5, TMEM100, FANCC, TRIO, ABCA2, TWIST1, PKD1, PSMB6, NFE2L2, CCL3L3, ABCA4, KRAS, ATP1A3, TRPV2, MRPS10, IFT80, DEFB1, ELOVL6, AGER, SETMAR, NOTCH1, C5AR1, MMP2, PHKA1, HSPG2, GSK3A, DUSP18, PDGFRA, ZC3H12A, ZNF513, PITX2, B3GAT3, PARD3, CTSH, PDP2, EPHA4, FOS, VAMP8, SMPDL3B, CRYM, RICTOR, MAP7, FFAR1, PTPRC, THADA, WWC1, SLC15A2, PCM1, ARRB2, SLC28A1, INTS1, CUEDC2, NSDHL, FBXL8, PSMB7, VHL, TAOK1, FANCE, ARHGAP4, LMNA, NF2, TBXA2R, RDH11, COL6A3, KIF1B, TCF12, STIL, CCL3, SDHB, SMAD4, TBXAS1, MAB21L1, WNK3, BRF1, TPT1, PITPNM1, TFAP2A, CHRNE, NEU1, DGAT1, PACS2, MCM8, LAMP2, IGF1R, DUT, DNAI2, GFI1B, LZTS2, FOXRED1, NR3C2, TP53INP1, PRKCG, ECHS1, IFIH1, MARCO, THRAP3, TERF2, IL6R, IL12RB1, KISS1, PPARG, PKD2, SNX10, NCAPG2, CCNA1, STAT5B, NAPA, GJB3, CASC3, CAMK2N1, DYNC2H1, COX15, DHODH, PPIB, KCNJ10, CSPP1, SPN, ALPL, HLA-F, GRIK2, FZD2, IL10, ALKBH8, IL21, COP1, NEDD1, TERT, HMBS, SEMA3E, RAD51, PLOD3, UBE2Q1, SLC12A2, PIK3CG, PPP1R9A, HCN4, SNAP25, FBXO5, AJAP1, PTPN2, ATP13A1, GDNF, VASP, VEGFB, SLC20A2, BMAL1, ONECUT1, NKX3-1, B3GALNT2, ECM1, RXRA, GLB1, COL2A1, ATP1A1, NTRK2, CACNG6, FMOD, PCSK6, CD81, ALOX15, TBL1XR1, PSMC4, ALG11, SLC8A1, MCL1, GTSE1, BFAR, PLAA, DYNLL1, VSIG1, IL6, CDH15, SYT7, TOR1AIP1, UBE3A, CHST6, GREM1, LRRK2, WNT10A, ELN, TLR2, PLP1, MAP2K5, MSH2, GABRD, NXF3, GALC, NKAP, RIPK1, ANXA2, TPM2, TUBB3, AMACR, GBE1, MAD1L1, WT1, RIPK2, PSMA2, MIER1, HHEX, CRKL, LRRC8A, CAV1, LAIR1, PMS1, IL1RN, PSMD13, PLAUR, RPL39, CTDSPL2, GNAQ, PPARD, FLNA, OPRK1, STIM1, MYCN, UQCRC2, VAV1, DNAJB6, COASY, HCCS, PPM1D, SEMA7A, STAG1, ASCC1, CACNA1A, RDX, TNFSF4, NR1H4, PRKDC, PINK1, CCL19, PAFAH1B1, DHX37, OGG1, NNT, LAG3, PEX16, MKS1, DDB2, PURA, GAMT, PTRH2, TMEM64, SLC25A5, CAV2, TRADD, PSAT1, COL18A1, TMEM38A, PER2, KCNB1, GPAA1, CCL2, IFNA10, HSPA1A, ANKRD17, TMOD1, MEN1, SYT8, SCARB2, EIF2S3, GNA12, ACTL6B, HTR2A, AAAS, KIF5A, ALX3, DCC, EZH2, SCN5A, KRT16, ATP6V0A1, STARD5, IDE, CEACAM6, DPM2

Column: 12920_2022_1306_MOESM3_ESM.xlsx-GO_gene_sets_used_in_the_GSEA-Unnamed_65
Caption: Additional file 3. GO and KEGG gene sets used in the GSEA
Genes (1850): FIP1L1, CDC6, DCLRE1C, CTBP1, SLC5A3, BRD7, ABCC6, CRABP2, PSMC5, DHCR7, IMPG2, TRIO, UNC13A, BLM, EP300, NUP160, NEUROG1, ABCE1, SLC6A7, GP1BB, P2RX3, SLC2A14, RP9, MAFB, PIGA, PIGN, GABRP, PSAT1, RPS11, PYGO1, KCNK9, UGT8, PRPS1, PTPRF, EZH1, NFIA, TXN2, CRTAP, EPM2A, BNIP1, ITIH4, NLGN3, FOLR1, RBBP7, PEX7, GRM4, HTRA2, SLC37A4, MAN2B1, SIRT7, MAPK15, KCNQ1, USP13, ALOXE3, PURA, SOS2, FSD1, ITM2B, FCN1, SHPRH, ATF6, ZGPAT, MAP2K1, GGT1, SAA1, MCM2, ARL13B, NPFF, PPM1F, XRCC2, SLC2A9, CDH2, PFKL, RPL26, GRIN1, SLC4A8, POLR2G, JAK3, GSR, BCR, CSF2RA, LGALS3, NGDN, S100A8, SRC, CTNNBIP1, DKK1, LGALS1, TBX20, LCMT1, GANAB, ANAPC1, CTSL, TRIM68, DDX54, HAP1, SPOP, C19orf12, HOXD13, PSMA4, BIRC2, ICA1, MKKS, CBFB, EZH2, NLGN4X, SYT11, CASP3, COG4, GGA1, POMT1, CHSY1, MEIS2, EHHADH, RTTN, IARS2, SPRED2, MYO3B, WAC, PPIB, GDF5, RPA2, CYP26B1, VAC14, FOXF1, ADORA1, BCL10, SERBP1, RPS3A, TRIM37, FBN2, GSK3A, F2RL1, ECEL1, PDP2, IRX3, PLCH2, IQCE, PSENEN, GUF1, CYC1, CSTA, GNB1, PLAA, NHERF1, GSK3B, CYP4F11, RELN, KCNK1, MAX, SLK, MPZ, E2F2, KCNA3, MTHFR, USP7, PPM1B, FZD6, TNFSF4, NDUFS2, AMOT, CBLL1, PSMC4, SMARCC2, TMED4, HOXA2, PACS1, LAMA3, ARRDC3, CLTC, HSPG2, HRAS, PENK, NF1, STXBP1, ZFP36L1, POLE4, ATAD3A, TYROBP, RXRA, PMM2, PLN, VAX2, B4GALT5, GDF7, LBR, TBX15, PPT1, BMP5, MAP2K2, SPP1, DOCK8, DUT, GPSM1, NAP1L3, ZW10, CDKL3, GRIA3, MCCC2, SCN1B, IDH1, SLC9D1, FGR, GSS, COL8A2, DGUOK, NCK2, GNA15, MAP1B, TPM1, ERGIC1, PGAM1, IREB2, CLTCL1, ALK, PECAM1, PCNA, CRNN, ALPL, DNM2, DPH1, TAP1, RHOQ, SCN3A, BLOC1S3, CSNK1D, ARHGEF5, S100A12, NADSYN1, SQSTM1, LARS2, UBE2A, CLDN1, EIF4G1, JRK, SIRT2, FOXJ1, INVS, HAVCR2, EXOSC1, MRPL20, GAP43, PEX16, HOXA7, TGIF1, EPHA1, PANX1, KRAS, SEC14L1, ESR2, NTF3, HK3, PSMD6, BIN3, SESN3, SPCS1, ACAD9, STARD3NL, FGFR3, PYGO2, AURKA, UBR1, ITSN2, B4GALT6, RUSC2, TMEM67, CYP2U1, AMOTL1, GPR137B, ASXL1, HDAC4, SLC4A4, IFT80, NONO, NDUFB11, POLR1C, STAG2, NFASC, COX10, LRRC8A, SSU72, SNX10, PABPC1, CDC25C, CAMK2B, SLC7A1, TUBB, CFTR, IDE, GDF3, UVRAG, SLC4A1, TERF2IP, GRIN2B, EFNB2, APIP, BUB3, PSMA2, CCDC8, PARN, TRPV4, IL6ST, SLC44A1, ITGB2, SPOCD1, TOR1A, SMG5, FGFRL1, LAPTM4B, ECM1, SLC13A3, NTNG1, GDF9, CCNA1, CHAT, MLYCD, FGF13, IL18R1, UQCRB, CXCL1, DTWD1, UFM1, PKD1L1, GNRH1, CD33, GNS, KCNJ5, DNAJC19, BOLA2, CPNE6, COASY, TFAP2A, SHOC2, SLC39A14, PTK2B, NLN, MGST1, BCL2, ACADSB, PSMC2, TNNT3, TGFB3, VIM, CXCL10, RGPD4, CSPP1, ATAD1, NDUFS1, LMOD1, IRF1, ENTPD4, LCK, EDA, PTPN11, CCL3L3, SS18L1, SIPA1, NME2, NKX3-1, RPL17, SERPINE2, CCNT2, NCOR2, ATP1B2, WAS, B4GALT4, LYAR, DYNC2H1, FBXO25, GHSR, HLA-DQA2, AUTS2, NEK9, APP, LHX1, NPM1, RNF10, NCAM1, PDGFRB, CREB3L1, JUP, MYH10, POMGNT1, SNX6, PTPRZ1, SEH1L, NOTCH4, NFE2L2, PPP1CA, MAB21L1, CYB5R3, DSC1, MUC20, CAV3, IL7R, BCL6, MMP21, NFYA, NDUFB3, RAD21, RELB, ATP6V1B2, HERC2, SMG6, CYLD, SLC8A3, JMJD4, IPO4, MRAP, RANBP2, TLR4, FUT8, TNFRSF4, SCNN1B, UCN, ALOX15B, IL1B, RNF6, GFPT1, IL6, MYLK, ARG1, IMPDH2, CPAP, ATP6AP1, EEF1A1, SLC39A12, SH2B1, DRD4, ACTN2, PTCH2, NR2F2, ATP2B4, PSMA6, CYP27A1, FAM111A, RPS29, RNASEH2A, XRCC5, MUSK, TOP2A, OSM, NLRP3, RBM8A, SMYD2, DYRK1A, PCYT1A, COMT, ST13, G6PC1, TLR3, FOXP3, ITGB4, EIF4G2, RUNX2, NSD1, SREBF1, SYK, CCDC51, ROCK1, PIN1, KLF10, FBXO8, HYAL3, LDB3, CCNB1, TNFRSF10C, SLC12A4, ARHGEF9, FLI1, DRC4, ANGPT1, GABRD, CFLAR, CHRNE, KCNA1, DDX11, GCNT1, RAB3GAP1, DLX2, TICAM2, NPPA, TNIK, DSCAM, DACT1, IFIT1, FNBP1L, DIAPH2, LY6E, PPEF1, FADD, MCFD2, HSP90B1, SLC35A3, PTGS2, DGKE, STAT5B, CUL7, ODC1, UBE2T, FOXB1, OPA1, HCN1, TUBB8, GPR119, LRRK1, ATG5, ECE1, GGA2, MN1, SDHC, SERPINF1, ABRA, NOVA1, CTNNB1, MSN, MRPL41, FKBP11, TMEM39B, TP53, BLK, CHD1, ASAH2, DAP, QPRT, SHROOM4, CXCL12, HIVEP2, FOXE1, MACF1, DTX1, EFEMP2, OR7C2, F8, RBP2, MBP, PMAIP1, ERCC2, RBPJ, COL7A1, HPGD, PSMD3, CHD7, POT1, AP3B1, AGER, RBP1, HLA-DQA1, NUP153, CHMP2B, CCNF, MAN1B1, CD247, G6PD, EEF1A2, CAND1, IVNS1ABP, NDUFA9, MAPRE3, EME2, SNAP25, DHX37, NTSR1, CDH26, G6PC3, ALMS1, SLC9A1, SFRP1, PDPR, HPN, DHH, CARHSP1, MAGEL2, SOS1, HLA-G, BMF, TUBGCP6, FH, CD244, TBX19, MAFF, TUBA1A, ATM, LYN, PHACTR1, SNX14, PTRH2, GAS6, APC, PPARG, UCK2, GDNF, EIF2B5, NEK2, MAPRE1, CYP11B2, CREBBP, LAMP1, PABPN1, LMNA, CACNG4, POLA1, ALOX5, ECM2, TTC7A, TWIST1, NPHP3, UBQLN4, DAXX, ATP1B1, FTO, UPF3B, DET1, ECT2, ZNF513, LDB1, IFT122, PPP1R3B, ZYX, GATA2, DNAL1, WDR43, UBAP1, CD3E, YTHDF2, BCL11B, VPS13C, HESX1, PLXNA1, NFKB1, SPCS3, GP6, GNAI1, B3GALT6, ZC3H14, NF2, EXOSC5, NPTN, BMP7, MKS1, PRKAG2, PSME4, EDN1, BRIP1, MED12, PTDSS1, CD40LG, SGCA, LGALS9, CACNA1H, CDKL5, DNAJC3, GGCX, ROCK2, FBXO31, CYP4V2, PIK3R3, RPL5, FFAR2, CUL4A, EIF2B2, TK2, GREM1, HTR2A, B3GNT5, MOAP1, PIK3R2, PSMA8, POLR3B, SCRIB, LRP6, PIGQ, SMARCA2, FRG1, DMPK, AIP, PLEK, GCLM, IL5, ANAPC4, PRKAR1A, SLC11A1, F5, BSG, DES, RPL11, OR1J4, PRMT6, TMTC3, FLNA, MAP3K4, TFAP4, ZDHHC22, TMEM109, MAD2L1BP, YWHAG, AGPS, GSC, CHID1, LPL, ASH1L, PEX13, BAZ1B, DEFA1, NGLY1, SLC35B4, PSMD1, ATRX, ABCB9, ZNF639, EIF2AK1, NARS2, MST1, SMG1, TXNL4A, PTK2, ERCC6, DHX33, CITED4, ARRB1, ZDHHC1, MAPK8IP1, KIF23, ZAP70, PLOD3, PNPLA2, ITGA4, VPS11, HADHB, NCF4, COG1, FGB, AACS, UBQLN2, DDIT3, CTSG, ALG11, ARHGDIA, THBS1, LATS2, NXF2, MEGF9, PDYN, HLA-DPA1, TEK, SLC39A4, GABARAPL1, ICAM1, PYCR2, IRAK1, PPP2R2D, IRF4, SSTR2, TUBB2B, OSGEP, UCKL1, TGM2, LIPT1, CLCNKB, SEMA5B, AHCY, UBE2E1, TBX6, DPF2, CCBE1, NPR2, ITGB1, DNAJC15, DEAF1, DNASE1L3, ACE2, TDRD9, BAG4, CD274, SLC7A8, HOXB1, POF1B, CROT, MX2, GNAI3, MKRN3, ARX, GOT2, TRIM39, CCL5, MYBPC3, TRAF7, SLC25A11, CCNT1, RFT1, SYTL2, BAK1, GDAP2, MEN1, MLH3, SEC61A1, PTPRS, RAD1, PML, FBP1, ATXN10, CTTN, ANAPC2, TBP, LACRT, XPA, PSMB7, MYOCD, AMACR, MAOA, FKBP10, PEX19, SLC24A2, NEK1, CFAP418, P4HA1, KCNN4, ATP6V1G2, GLRX5, ARID4A, IGLL1, FAT4, NUMA1, ATP1A3, MAPK14, ARMC5, ADA, GAA, THG1L, CSF1R, PRIM1, KIF24, SLC25A14, NCSTN, HGF, ARL2, IL33, DUSP11, IMPA1, CTSE, GBE1, CFL2, PDGFRL, CALR, NCR3, FRMPD4, DDHD2, CDK5R2, MBTPS1, IL9R, RANGAP1, BCORL1, HYCC1, MECP2, DHX8, KCNB1, PELI1, AMOTL2, MRPS33, MYF5, ASB3, SLC16A12, PLEK2, PLCG1, CIITA, DHCR24, TWSG1, USP44, FBXO38, AQP1, ELN, FGF23, SNIP1, CENPE, LAMA2, ENDOG, DHX15, TNNI3K, PTPN9, TMSB4X, ABLIM3, EPHA4, GPKOW, FDX1, KIT, TPM2, LMBRD1, SMARCA4, USP5, LRP8, PHEX, FUT7, FOXP1, GCG, OR1A2, GADD45A, RHOBTB3, SATB2, SORT1, SLC1A2, TLR9, EGF, C1QA, ATP6V0E1, VAMP4, FADS1, DDX3X, SPC25, TINF2, TOE1, GALC, RBL1, TERT, MELK, NOTCH1, HADHA, DNAJB1, RGN, POU3F4, WRN, TEKT1, DCC, CRLF2, PPP3CA, ISL1, MCTP2, HELLS, PPM1A, ADIPOQ, DDO, OPA3, CORO1B, SPI1, CD79B, STAT3, RFC4, NAPA, SLC25A24, CCL13, ARHGEF2, TJP2, LIMK1, EPB41L1, MYO7B, RERE, POLH, SLC45A2, SMARCAL1, SCAP, EXT2, VPS33A, FLCN, CTSK, OFD1, HABP4, RAB3D, HIPK2, FXR1, ITGB3, CASQ1, BIN1, LAMB3, ENTPD1, ATXN1, CHRNA9, TSSK4, VNN1, DNMT3A, STOML2, EED, PIK3CD, IDI1, CHRAC1, GATA3, PEX5, MDK, DAZAP1, DUSP16, SETBP1, RAB11A, LBP, DNAAF11, DNAJB12, DPH3, MAP3K3, PAFAH1B1, TTBK2, FGA, GPC3, LTF, TTC8, RIN3, SUDS3, REST, CASP1, ACTB, PCBP4, TRERF1, RAB3A, CCL19, LRRK2, PEF1, PUM2, ARHGEF18, SUOX, PRKCD, PLK3, PKD2, DUSP6, RAP2A, LRP1, CRB1, PLEKHA1, CD74, TSPO, SMPD1, CEP55, CHST6, TAF6, MTM1, CACNB3, GRB2, PGAP1, AXIN2, HTR2C, DRC2, ABCA2, RRAS, EGFR, MAPK3, FBXW7, RAB11B, SCN10A, TBCE, JUN, NBN, EIF5A2, OR51E2, PRTN3, FAH, IFT172, GRIK5, AGTR2, SCN4B, PNMT, SIRT6, APTX, DGAT1, MSH4, NLGN1, SMR3A, PER2, CPS1, PRR5, LHX4, DUSP8, ITGA3, OR8K5, PLXNA3, MAPK1, AMN, CCL20, DICER1, COL5A1, BST1, ZDHHC5, DYNC1H1, ASF1B, DLL1, C1QB, SMARCE1, SFPQ, BNC1, DNAI2, LMX1B, IL23A, FZD5, CNTNAP2, HIC1, ONECUT1, RAD17, PANK2, RC3H1, WT1, EGR1, CRTAM, TGFBR1, PSMA3, RPS26, NUP88, PKP2, HLA-DRB3, FGF20, SGCB, POLR2K, HSPA8, NR4A2, E2F1, DDX23, MYH7, SACS, ZBTB1, KIF5B, BRD9, SPANXB1, ELL, SDCCAG8, PPARA, NTRK2, ITGA2, ALDH5A1, BRCA2, HSP90AB1, PLXND1, NXN, ELOVL7, SEMA4C, CNOT3, RARRES2, ATP13A2, CLCN7, PUS1, HGD, HLA-F, AFG2A, INSL3, PLK4, SEMA6D, PHLDA1, CD79A, CCDC62, MKLN1, HTRA1, CBL, NCAPG2, CDC42, PPP1R16A, SMAD2, PSAP, TXN, ARL8B, ATF4, SLC16A7, MARCKS, NDUFV1, CPSF3, NFKBIZ, SLC12A6, VDAC1, NOX1, ESR1, SMAD3, MBD3, IRF6, ITIH1, USH2A, RAD51, SUCLG1, AJAP1, TTK, SPAG9, IQSEC2, INSIG1, POLG, L1CAM, PLD1, MOV10, PINX1, GFM2, HIF1A, ALAD, KLHL1, GLB1, ESPL1, SMAD7, AMFR, RYR2, IFNA4, GPR101, NDUFB2, ALG9, GNMT, MAST2, ADSL, COQ2, AKNA, HLA-DRB1, SLC4A11, EIF4H, HDAC3, DDX28, TP53BP1, B2M, COL6A1, TOM1L2, AP3D1, TNNT2, PIGL, ACSL4, NIPBL, SDHD, MRPS5, SLC39A10, NRGN, NUP93, HSD3B7, EIF4B, CDH15, MLH1, PNKP, KRTAP12-1, IFNGR1, ISG15, ERCC4, SLC33A1, DSC3, RARA, AVPR1A, KLRC4, TGFBR3, IL7, NRP1, GPS1, PEX3, VAV1, UBQLN1, BRAF, AHCTF1, TIFAB, IFNA13, ABCG1, PLA2G7, CYP1B1, FKBP8, AKT3, PCSK5, HDC, LGMN, COL11A2, RIPK1, RPS15A, COX6B1, GTF3A, ERBB4, KLRK1, PFN3, AURKB, PHF20L1, HNF4G, SMAD1, DPYSL2, SHMT2, CALD1, SDK2, FHL3, RASGRP1, CXCR3, RALA, EVC2, RANBP3L, BMP2K, RAB9A, GTSE1, YY1, PSME1, PRKG1, APEX2, PDGFD, COXFA4L3, EPB41L3, NOC2L, KCNN1, KLRD1, WNT7A, UNC13D, AK2, ATP7A, ADD1, ARF4, VEGFA, DOCK5, DCTN4, GCNT2, LRRTM2, LAMA1, KLF4, CDC73, FFAR3, IGFBP2, ATP1B3, GAS1, IL1R1, NEDD4, MPL, RUNX1, PRNP, CYBA, UQCRFS1, RAB14, HSPA4, RIN2, MITF, ABHD5, ZBTB7B, GABRA2, HLA-DPB1, PUS3, PLA2G4C, RAC1, TESC, E2F7, MAF, CEACAM1, BBS2, SDCBP, SMO, OR5L2, PLS1, FANCD2, MR1, HEXB, PSMB2, RBM20, ETF1, PIGT, JMY, CECR2, TGFB1, PNPLA1, SENP2, NTRK1, ULK1, DNMT1, MFN2, FBXO5, NAT10, CCND1, KIF21A, MYO1E, GPC2, PSMA1, ETFB, RAB12, PLK1, VANGL1, MGAT1, RAD51C, ZDHHC2, ZDHHC24, KRTAP10-4, COL2A1, STAC2, ATR, CR2, SHH, FBXL3, PDE6B, NDP, TSC2, MARS2, ARSA, GORASP2, GTF2A1, APLN, SURF1, CAMK4, NOS3, MECR, FGF3, SPTAN1, NOTCH2, VPS39, BCL3, C3, GRIN2A, CDKN1B, TSN, BMP2, RPN1, TMEM86B, SLC5A9, TACR3, NUP54, MSX2, KRT10, TSPYL1, PRKCI, PROK2, ASL, SKIC2, GATA4, RTN4R, TTN, WDR4, RASSF2, ENPP1, MPV17, SEMA6A, SLC10A7, NOS1, SLC13A2, CLIC4, MEF2C, CACNG6, ALG2, SERPINH1, DYNC1LI1, MRPS22, COL6A3, CITED2, STIM1, SIRT1, RIC8A, TERF1, PEX26, RAB8B, CLDN5, NPTXR, SLC2A8, PLSCR3, ACAT2, PRRT2, DVL1, WNT10B, HDAC9, MT1F, CEP290, LEPR, DSC2, GFRA1, SGTA, IRF7, GPR37, MIB1, SCNN1A, CYP27B1, SYT7, TRIM32, COX5A, INPP5E, SRCAP, MIF4GD, HMGCS1, EBF3, TAF11, TIPE3, HGS, PROCA1, DKC1, PODXL2, PDIA3, TRIM11, GPR132, ETV5, AGRN, DNAI1, GDPD3, CFH, CTDP1, SULF2, UGP2, CNOT2, ESPN, SYT8, DLG3, MICAL1, SLC30A8, TBL2, TRIM54, CAV1, NEFL, GHRL, GATA5, VIL1, BAX, EPAS1, DLG2, PTPN22, ACTL6A, C1QC, MAST3, DOCK6, EPHX2, PDPK1, DSG1, RPGRIP1, MTMR9, PCDH19, ARV1, COMMD1, SNCA, STRN, MRPL38, HOXB6, ACSL1, PYGB, IL18, COL1A2, SPARC, FKBP1B, LYZ, PSMB4, HES5, TMC8, MDM2, KCNIP2, RSAD2, PRKCZ, MYH3, TNRC6A, TREX1, SLC39A13, BDNF, RPL29, OPTN, CHST3, OBSL1, TNF, PORCN, SLC25A4, ACADVL, RPL3, MAG, PRPF18, NOX4, CNTN4, DLST, RAC2, RASA1, PLCB1, ANG, ANXA1, MAPT, NUPR1, SRF, POU2AF1, CNNM2, PDHB, DNAH1, MYCN, CNIH2, PALLD, BCL2L1, CACHD1, ENTPD3, WNT1, SLC18A1, FAS, E2F4, PDE6G, PIK3R1, PAPOLG, KLHL20, OPN1MW, GABRG3, PLA2G2D, SLC30A10, KIF1C, CLIC2, UBB, ST6GALNAC4, SLC2A4, LCMT2, SLC8A1, GATA1, CIC, MEGF8, ASF1A, ARF6, NLRP1, FHIT, CACNA1A, TBCD, SKP2, TCF12, NEK10, TCF20, PEX1, SMARCC1, SLC6A4, PAX2, KIFAP3, SLC30A5, RPS27, NDUFS3, STX16, MSH6, TMCO1, PRKRA, UCP2, WNT5B, AHR, TUBB3, CHMP5, BCHE, SMC3, RHOA, SLIT2, GALT, ACTN1, EIF5B, ITGAM, NTHL1, PTPN6, ZC3H12A, NSUN3, EIF2AK3, PAK2, TBK1, FASN, GLI3, SH3TC2, ZBTB24, TBX3, AK3, KCNJ10, ADIPOR2, FOXH1, DMD, EIF2B1, RPL41, PTBP2, CTPS2, DNAJC13, F7, IFNG, BMP6, PSEN1, SNW1, IFT52, ABCD1, TANC1, SYNGR1, SKI, DTX3L, IRAK4, TRPM2, TMEM65, LUC7L2, MRPL10, SLC7A7, ABL1, FXN, BRF1, OR4C3, RFWD3, ATP8A2, GAN, CHN1, PTPRM, BCKDHA, LPIN2, TOR1AIP2, PMPCA, PTPRC, POMT2, ADRB2, SLC27A1, PRKACA, CHMP1B, TBXA2R, SON, FGF1, PSMB8, DHODH, GOLPH3L, PTAFR, SNX19, F11, BOK, COG7, RBM15B, GPC4, SETX, MNAT1, FASLG, MYOD1, DYNC1I2, RAB26, MCCC1, ABHD12, ADAM17, ASAH1, VPS54, PI3, TREM2, MFNG, SLC25A42, IL10, IL12RB1, KCTD7, XRCC4, PIP5K1A, IL12A, TAC3, BRD4, GFPT2, P2RX2, AKT1, GPAA1, ATP2C1, CBFA2T3, JAK2, HMGB1, PPP3CB, TALDO1, TCF4, CD1D, PDE7A, KNDC1, SMAD4, FBN1, LAP3, FBXW11, CACNA1I, DTL, PPARD, MFAP5, COQ3, SOX10, HBA1, FLOT2, CLASP1, ACACB, GRPEL1, PINK1, CDAN1, TIMELESS, RPS2, POLD4, IFI16, IL11RA, PSPC1, NPC1, PIK3CA, FTSJ1, HK1, TPR, ANAPC5, AIRE, TRPV5, POR, S100A9, IRF3, MRPS25, PSMD12, LEP, SIN3A, NODAL, LRRN3, LAMP2, MEOX1, FOLR3, DCN, CXCR4, VAMP8, PHYH, FANCA, NNT, NCF2, MYO7A, TESK1, FGF2, KCNIP3, MAP3K7, RSPRY1, TUBG2, PRKDC, IDH2, ERCC1, SLC6A2, SPAM1, C4A, GP2, HTR7, POLN, RYR3, BBS1, PLA2G6, PPP2R1B, STK39, PREPL, MLX, PPIA, VAMP1, GDAP1, USP33, TBL1XR1, B3GNT4, CYP2A7, SPAG1, NDUFA12, LCTL, PPP1R9A, CAPN2, HAO1, LATS1, VPS52, SLC22A13, HIPK4, TBX21, FRMD4A, PDE4D, PLA2G4A, SHQ1, TEX2, SMPD3, ALOX15, IGF1, CASP7, RYR1, MMP2, BMPR1A, PPM1E, PDGFB, IDH3A, ERCC8, KCNJ2, DHX9, MMP14, CDK5R1, FOS, INPPL1, CCR2, HSPB1, BANF1, PTGER3, SPRED3, MTAP, STXBP4, SYTL1, NR2E1, VCAM1, SLC22A5, WDR1, GMNN, KALRN, OXCT1, PYCARD, FLT3, PEX14, SLC35A2, AKR1B1, HPS1, ADCY4, CASP10, PICALM, PRKCE, CLCN5, CHRNG
